Source: Rummagene, which extracts columns of genes from supplementary tables. Genes are given as human symbols even where the study used another organism, and not in the table's order.

Genes (291): SOX2 IL7 FST TNF DEFB103B BMP4 GDNF FGF2 CTF1 TNFRSF10B FLT3LG AKT1 CCL1 IL9 MUC16 IFNB1 IL31 FGF16 TGFBR3 IL10 FLT1 PDGFA BLK IGF1 IL17F TYRO3 VEGFB MMP14 RPS27A CCL2 TGFB2 EIF4EBP1 TNFRSF13B KITLG TNFRSF11B DEFB4A PTK2 TG IL6 ADAM2 SELE LEP LGALS3 INS CCL27 CCL22 SERPINB5 CCL4 GZMB MMP10 TRADD CCL17 TGFB3 NAMPT IL33 TSHB PROZ FAS IL21 LYN CCL21 TIMP3 GH1 MMP7 HDAC7 CSF2 ERBB2 TNFRSF11A MMP11 TIMP2 SERPINE1 IGFBP2 CXCL6 HDAC5 CNTF IL15 SRC CLEC11A HGF PPBP MMP19 CD22 IGF2 GATA1 PDGFRB TNFRSF9 CXCL3 CD14 LHB S100A1 GDF3 MMP3 TNFSF11 CCL8 IGFBP1 TNFSF12 ITGB5 IL1R1 ERCC6 NTF4 LTA CGB3 IL25 FGF1 TNFRSF1B GSK3B THPO YES1 PSPN MPO FSHB FGF5 HDAC1 TGFA CXCL9 CCL13 NCOR1 MMP15 EGFR IL16 CLCF1 APOF HDAC9 IL20 WNT1 B2M VCAM1 HDAC3 MDK TNFSF14 ALCAM CXCL16 FASLG TIMP4 CXCL11 FGFR2 MMP1 IL3 CX3CL1 SPP1 CRP AFP KIT MMP23B GATA3 IL13 CD40 CCL20 JUP CXCL12 PF4 MMP16 RLN3 TNFSF13 IL17A BMP2 DEFA1 FGF10 AKT2 MMP2 TGFB1 CD44 FER STAT5A IL2RA TIMP1 OSM LGALS1 CGA CDH1 SERPINI1 IGFBP3 CXCL2 NRTN ANGPT1 STAT1 ANGPT2 PGF ADIPOQ XCL1 IL4 DEFB104A EGR1 TYR MMP13 PSG2 FGF7 CCL16 CTNNB1 KLK3 CEP43 CTNNA1 ICAM1 CCL3L1 IFNG TGFBR2 CCL25 WNT3A CCL18 ARTN MIA TNFSF15 HDAC6 MMP9 PDGFB PROK1 DLL4 MMP8 IL17D CIB1 IGF1R PTHLH KDR KMT2A BMP7 CCL23 ITGA5 CCL26 CCL14 BCL10 CSF1 TNFSF18 CD40LG FGF17 CXCL10 TNFSF9 IL2 CXCL13 APOL1 IL17B NTF3 AXL TNFRSF1A NANOG IGFBP5 CCL11 FGF4 FGFR3 HDAC10 PDGFRA RETN NGFR APOL2 CSF3 MST1R FTH1 MSTN BDNF TFF2 IL1B STAT6 GSK3A CCL5 IL5 CCL28 CXCL1 IL22 TNFSF13B S100A10 DEFB1 COL18A1 CXCL5 STAT3 CCL19 CXCL8 IL12A CCL3 NRG1 VEGFA S100B PRL CCL15 EGF APC ERBB3 PTK6 SELL AIMP1 CXCL14 TSLP CCN2 IGFBP7 FLI1 CCL7 CCL24 IL11 IL1A IL19 NGF IL13RA1 EPCAM
Column: 12885_2022_10096_MOESM1_ESM.xlsx-Sheet1-Unnamed_1
Caption: Cytokine profiling array data using post-HCT (day + **1**)  Additional file 1

Paper: PMC9487033
